Paper: PMC8217986
Source: Rummagene, which extracts columns of genes from supplementary tables. Genes are given as human symbols even where the study used another organism, and not in the table's order.

Column: bsr-41-bsr20193375.nxml--Gene
Caption: seven proteins in peripheral blood of the families. The peak values were shown in **Table 1**  The peak areas value of each protein expressionSOX10POU4F3COL11AOCA2MITFSNAI2EDNRB
Genes (6): EDNRB, MITF, OCA2, POU4F3, SNAI2, SOX10
